Paper: PMC13737912
Gene lists read by software from the paper's tables and supplementary files (Rummagene). Names were converted to human gene symbols, whatever the organism studied; row order is not kept.

Column: v1.xml-Table_3-KEGG_pathways
Genes (18): APCDD1L, ATXN1, BMPR2, CHD8, CTSK, INHBB, LRP6, MAML3, NUMBL, PPARG, PPP2CB, RGMB, SKIL, SP1, SYK, TGFBR2, TYK2, WNT3A
